Source: Rummagene, which extracts columns of genes from supplementary tables. Genes are given as human symbols even where the study used another organism, and not in the table's order.

Genes (8): SLC45A3 AR NKX3-1 PMEPA1 MIIP TMPRSS2 GAPDH FKBP5
Column: 12964_2019_355_MOESM1_ESM.docx-1-Gene_name
Caption: Ipswich, MA. pFLAG-CMV4-MIIP∆C and pFLAG-CMV4-MIIP∆N were generated by amplifying the fragments encoding MIIP N-terminal **1**  Table S1. Primers used for vector construct. Table S2. Primers for qRT-PCR analysis. (DOCX 15 kb)

Paper: PMC6521544
